Source: Rummagene, which extracts columns of genes from supplementary tables. Genes are given as human symbols even where the study used another organism, and not in the table's order.

Genes (22): ATRX EPHA5 EZH2 FGFR1 FLT1 H1-6 H3-3A H4C16 IGF1 INSRR JAK1 JAK3 JMJD1C KDM2B KMT2B MERTK MET PDK1 PIK3C2G PIK3CB PIK3CG SETD2
Column: v1.xml-Table_1-Gene

Paper: PMC4854762
